Gene lists read by software from the paper's tables and supplementary files (Rummagene). Names were converted to human gene symbols, whatever the organism studied; row order is not kept.

Genes (5): RSBN1, RPS6KA3, NAA15, FZD4, GAPDH
Column: ndt-17-533.nxml--Gene
Caption: internal reference of miR. The primer sequences used in the experiment are shown in **Table 1**  Sequence Used for RT-qPCRmiR-216aRSK2FZD4NAA15RSBN1GAPDH5S

Paper: PMC7898207
